Gene lists read by software from the paper's tables and supplementary files (Rummagene). Names were converted to human gene symbols, whatever the organism studied; row order is not kept.

Genes (6): VIP, CCL2, GAL, ATF3, NPY, GAPDH
Column: 1744-8069-8-70.nxml--Gene
Caption: extracted using Qiazol (Qiagen, Cat No. 79306) and the RNeasy Kit (Qiagen, Cat No. 74**1**)  RT-PCR primer pairs and PCR product sizesNPYGALATF3VIPMCP-1GAPDH

Paper: PMC3556054
